Paper: PMC6887694
Source: Rummagene, which extracts columns of genes from supplementary tables. Genes are given as human symbols even where the study used another organism, and not in the table's order.

Column: mv-v25-800.nxml--USP
Caption: involvement in developmental decisions in the retina. The prioritized gene list is shown in **Table 2**  Data summary of the 12 pre-selected genes as plausible candidates to contribute to retinal developmentJOSD1OTUD7BPAN2 (USP52)USP10USP11USP14USP15USP20USP22USP39USP46USP48
Genes (13): USP43, USP6, USP51, USP1, USP31, USP39, USP35, CYLD, USP22, USP10, USP47, USP14, USP27X

Column: mv-v25-800.nxml--JAMM
Genes (13): USP36, USP48, USP3, BAP1, USP28, USP40, USP7, USP18, USP24, USP44, USP11, USP32, USP53

Column: mv-v25-800.nxml--Unnamed_2
Genes (14): USP20, USP29, USP4, USP37, USP45, USP12, USP8, USP25, USP54, UCHL1, USP49, TBC1D1, USP33, USP16

Column: mv-v25-800.nxml--Unnamed_3
Genes (14): USP42, USP2, USP30, USP5, USP38, USP21, UCHL3, USP34, USPL1, USP26, USP13, USP50, USP17L2, USP46

Column: mv-v25-800.nxml--Unnamed_4
Genes (7): UCHL5, MYSM1, OTUB1, OTUD7A, VCPIP1, OTUD4, ATXN3

Column: mv-v25-800.nxml--Unnamed_5
Genes (7): PRPF8, OTUB2, ZRANB1, OTUD5, COPS6, JOSD1, OTUD7B

Column: mv-v25-800.nxml--Unnamed_6
Genes (5): OTUD6A, EIF3H, OTUD1, JOSD2, PSMD7
